Paper: PMC9039400
Gene lists read by software from the paper's tables and supplementary files (Rummagene). Names were converted to human gene symbols, whatever the organism studied; row order is not kept.

Column: Table_1.DOCX-2-DE-mRNAs_upregulated_in_SMCs_incubated_with_EVOO-EVs
Caption: subjects included were non-obese [body mass index (BMI) < 25.0 kg/m2] (n = 16) (**Supplementary Table 1**)  Click here for additional data file
Genes (37): SOCS5, COX7C, WDR19, ID4, SERAC1, PABPC5, GPNMB, UACA, BCHE, EIF4A2, A2M, FMO3, GYG1, RPL9, ZNF277, AKAP6, IKZF2, TNFSF4, FBXO4, KRCC1, KCTD20, LY96, PLSCR1, CYBRD1, MGARP, MYH10, CEP112, ARRDC3, PDLIM3, FAM13C, DPYD, PRTFDC1, SLC44A5, NOX4, SYT1, LMBRD1, CAND1

Column: Table_1.DOCX-2-DE-mRNAs_upregulated_in_SMCs_incubated_with_EVOO-EVs_1
Caption: subjects included were non-obese [body mass index (BMI) < 25.0 kg/m2] (n = 16) (**Supplementary Table 1**)  Click here for additional data file
Genes (38): ABCA8, SPARCL1, RNF112, GBP2, CEP70, SLC9A9, ZNF302, PLSCR4, LAMA2, FMO4, PCDH18, EMB, RSPO3, USP15, MYH15, INTS8, TBC1D19, TPD52L1, AKR1C3, BDH2, DNAI3, ADGRG6, MAN1C1, SERPINB7, NUP37, PRUNE2, PIGK, DDIT4L, CRISPLD1, CARD16, CEP162, IER5L, FGF7, MGP, ASNS, DTNA, HAT1, FAM171B

Column: Table_1.DOCX-2-DE-mRNAs_upregulated_in_SMCs_incubated_with_EVOO-EVs_2
Caption: subjects included were non-obese [body mass index (BMI) < 25.0 kg/m2] (n = 16) (**Supplementary Table 1**)  Click here for additional data file
Genes (35): CSRP2, ROR1, GCNT4, RSRP1, PTK2B, TENT5C, WEE1, GSG1, PCMTD1, ZNF415, LCA5, PKIB, DDX60, INTU, DYNC2H1, TRPC1, EMC2, TLR1, CLK1, OGT, MAPK10, FNBP1L, SSBP2, LRRC17, WASHC3, SMARCA1, IFIT1, SESN3, PLXDC2, BTBD8, N4BP2L2, ATP10D, UTY, FIBIN, HCFC2

Column: Table_1.DOCX-2-DE-mRNAs_upregulated_in_SMCs_incubated_with_EVOO-EVs_3
Caption: subjects included were non-obese [body mass index (BMI) < 25.0 kg/m2] (n = 16) (**Supplementary Table 1**)  Click here for additional data file
Genes (32): XRCC4, ATP8B4, VCAM1, CSTA, EDNRB, OMA1, PDE1A, IFIT2, BLTP1, SCN9A, ZNF484, HLTF, FRK, PPP1R3C, CCDC7, MBOAT2, LDB2, SMC6, MLF1, PLAAT3, GSTA4, NAALADL2, GEM, DECR1, CYRIA, HACD4, STARD5, LRRK2, ESD, IRAK4, TLR3, TRPC4

Column: Table_1.DOCX-2-DE-mRNAs_upregulated_in_SMCs_incubated_with_EVOO-EVs_4
Caption: subjects included were non-obese [body mass index (BMI) < 25.0 kg/m2] (n = 16) (**Supplementary Table 1**)  Click here for additional data file
Genes (36): FRRS1, LGALS3, CCNG1, ITGA4, ACSS1, NDUFS4, ANXA3, LSMEM1, EEA1, OSBPL8, SMIM43, FAP, CTNNAL1, MORN2, FMN1, RARRES1, ZMAT1, PDE5A, TTC14, IFT52, VIT, STK3, GLS, SMPDL3A, C2orf76, F2R, HNMT, MCU, ELAPOR2, SCP2, PLCL1, PRCP, BBS10, SLC16A4, CMYA5, DHRS3

Column: Table_1.DOCX-2-DE-mRNAs_upregulated_in_SMCs_incubated_with_EVOO-EVs_5
Caption: subjects included were non-obese [body mass index (BMI) < 25.0 kg/m2] (n = 16) (**Supplementary Table 1**)  Click here for additional data file
Genes (37): FXR1, NEDD1, FBXO25, STX7, KCNE4, SKIC3, MEIS1, ZMYM5, CEP295, CACNB4, ARHGAP20, GTF2H5, FMO1, VLDLR, SLC38A2, CTSK, TMEM59, SMYD3, PROS1, SCRG1, LUM, HNRNPLL, ACTR6, BBS12, CD14, EEIG2, RBM43, JCHAIN, CNKSR2, PDGFD, OSR2, PLK2, EFHC1, MSR1, LIMCH1, RPL39, GLT8D2

Column: Table_1.DOCX-2-DE-mRNAs_upregulated_in_SMCs_incubated_with_EVOO-EVs_6
Caption: subjects included were non-obese [body mass index (BMI) < 25.0 kg/m2] (n = 16) (**Supplementary Table 1**)  Click here for additional data file
Genes (35): GPC6, DOCK11, COL14A1, ARL4A, LXN, PDGFRL, TXNIP, KCTD16, GUCY1A2, NFYB, KLHL4, PABPC4L, GABRE, RPL7, FBXO3, CWF19L2, ADAMTS3, SELENOP, NIBAN1, TNFRSF11B, PRSS35, FMO2, PLS3, SLC40A1, BBS9, IGSF10, EIF3E, ZNF184, HSD17B6, VMP1, MTUS1, SULF1, CDH8, MFSD1, CALCRL

Column: Table_1.DOCX-3-DE-mRNA_downregulated_in_SMC_incubated_with_EVOO-EVs
Caption: subjects included were non-obese [body mass index (BMI) < 25.0 kg/m2] (n = 16) (**Supplementary Table 1**)  Click here for additional data file
Genes (99): PFAS, NAV2, FADS3, CDC42EP4, TSC22D2, KHSRP, CNOT12, UPF1, FJX1, GATAD2A, DAB2IP, DOK3, SUV39H1, ZNF341, EP400, DUSP4, NEFM, HIPK2, FAM219A, APCDD1L, COXFA4L3, TUBB4B, SLC52A2, TGFB1, RRP12, SPRY2, HBEGF, PTGS2, DHX37, FOXD1, ZNF703, MDC1, AGRN, MAP7D1, TENM4, ABCA2, RFX1, IGF1R, TIMP3, KSR1, PNPLA6, ZFHX3, COL5A3, SSC5D, SCAF1, OSGIN1, SLC27A4, SOX12, CTDP1, ANKRD54, RAPGEF1, SMARCA4, CILP2, RNF208, BIRC3, NPLOC4, TMEM178B, PRKCA, PPP5C, ZBTB7A, ARID1A, WIZ, TBC1D13, ADGRB2, CCL20, ITPRIP, TRERF1, KIRREL3, CCDC124, SECTM1, MYBBP1A, CREBBP, ABL1, PCNX3, HS6ST3, FBRS, LRP5, LPCAT4, PLEC, NUBP2, ADAMTSL2, EHD1, LIMK1, SEZ6L2, SH3BP1, IL4R, PXN, ATP13A2, PIEZO1, MT1G, FTSJ1, IRAK1, CLIP2, C6orf132, MGAT5, NOC4L, SKI, LYNX1, GPR4

Column: Table_1.DOCX-3-DE-mRNA_downregulated_in_SMC_incubated_with_EVOO-EVs_1
Caption: subjects included were non-obese [body mass index (BMI) < 25.0 kg/m2] (n = 16) (**Supplementary Table 1**)  Click here for additional data file
Genes (99): RIPOR1, NFIC, TGFBR3L, CCND1, OAF, IRF1, FBRSL1, PLEKHN1, FURIN, KIAA0930, IGFBP4, RRP9, TMEM184B, CLPTM1, SOX17, CAD, PRKCD, ZNF710, TNRC18, CXCL1, RFX8, DUSP5, TET3, SPRY4, PFKFB3, ZC3H12A, GDNF, ADGRG1, RFLNB, CDCP1, COL7A1, CRLF1, PPP6R1, SEMA3F, EHD2, MED25, TJAP1, MYO10, LRRC15, ATP6V0A1, SMOX, DMBT1, ZNF469, WNK4, SLC2A1, NOL6, ADAP1, CCDC9B, ARID1B, PIK3R2, TRIM16, SCAF4, ABCA3, PACS1, MGLL, QSOX2, ANPEP, ZFPM1, JUND, SLC16A3, CCDC85B, VARS1, CXCL8, TBC1D24, ACE, PDE4A, LAMC2, CIZ1, TSC22D4, EPHA2, FLNB, KLC2, BCAM, ST3GAL2, HK1, DAG1, SF3A1, SLC6A8, HCFC1, DPF3, RASA3, LMNB2, ADGRL1, SH3GL1, TWIST2, APLN, MAFF, NPTX1, BMP2, CHERP, FOXJ2, POLR1A, MAPK8IP1, AHNAK2, PTMS, HSPA1B, SVIL, MLXIP, RNPEPL1

Column: Table_1.DOCX-3-DE-mRNA_downregulated_in_SMC_incubated_with_EVOO-EVs_2
Caption: subjects included were non-obese [body mass index (BMI) < 25.0 kg/m2] (n = 16) (**Supplementary Table 1**)  Click here for additional data file
Genes (98): PLXNA1, LRRC38, DAGLA, MMP17, SLC19A1, EIF4G1, NPTXR, SCAP, HCN2, EPN1, NCKAP5L, RRS1, TFAP2A, ACP2, SYMPK, NFIX, CROCC, IMPDH1, COQ4, OGDH, PFKFB4, CKB, DNER, SPTBN2, IGFBP5, RAB11FIP5, FLNC, SACK1G, MYO9B, CALB2, SLC7A5, CLUH, ZNF574, ZFYVE28, CCDC86, JUP, PTPN23, PLPPR2, UBASH3B, SPATA2, NOTCH1, CHST2, PDXP, MAP1A, MEF2D, DUSP6, RAVER1, ABCB6, SH3PXD2B, RHBDF2, LMTK2, HK2, AP1B1, TSKU, SEMA7A, BOP1, DPP3, GABBR2, VAV2, TBX3, FOXP4, ARID3A, PPRC1, MT1X, TGM2, BCAR1, HSPB6, GJD3, ZNF777, RPS6KA2, PRKCSH, CCND3, KLF16, SMTN, IRX3, NIBAN2, STATH, LARP1, PIP5K1C, KIAA1549, MGRN1, POLR2A, CXCL2, ARHGAP1, LIAT1, SLC2A6, TOM1L2, PAG1, TMEM201, WWC1, MARCHF4, ATP6V0C, ZC3H18, GPR68, CDH4, SF3A2, TRIM25, TLE3

Column: Table_1.DOCX-3-DE-mRNA_downregulated_in_SMC_incubated_with_EVOO-EVs_3
Caption: subjects included were non-obese [body mass index (BMI) < 25.0 kg/m2] (n = 16) (**Supplementary Table 1**)  Click here for additional data file
Genes (100): VIPR1, SLC66A1, LDLR, PLXNA2, KIAA1549L, MICALL1, CDT1, SHB, CXCL3, PRAG1, AXL, SYNJ2, SNAPC4, PEG10, CCDC9, MYPOP, LPXN, TRIM28, CORO2B, UBE2J2, CMIP, DHCR24, ZMIZ1, TOMM40, TNC, NFKB2, SLC8A1, MNT, ISM2, ADCY9, ZNF598, CHST3, PITPNA, HLX, ABCC1, ADAMTS14, PFKP, BCL9L, PTPRF, CLCN4, FOXRED2, CAMK2N1, CSF1, RAB36, STC1, IL17RA, RHOB, HSPG2, DYNLL2, RPS6KA4, GPRC5B, MEGF8, WWC3, THBD, LONP1, FNDC1, MARK2, BRD4, ETV4, GALNT6, GLI3, SEPTIN9, ZNF837, RELA, ZC3H4, FGD1, FAM174C, SRCAP, DNLZ, ARHGAP22, TSPAN14, LRRC8A, HDAC4, DPP9, NOCT, PAK4, AMOTL1, AP1M1, KLF2, EIF5A, SLC22A23, SLC38A12, NCLN, NOTCH2, SCARB1, S1PR2, PRR12, KCNC4, SLC35F6, MAP1S, NR1D1, FAM163A, MT2A, ASB1, OLFM2, SPEN, POM121, TCF19, TFAP4, INCENP

Column: Table_1.DOCX-3-DE-mRNA_downregulated_in_SMC_incubated_with_EVOO-EVs_4
Caption: subjects included were non-obese [body mass index (BMI) < 25.0 kg/m2] (n = 16) (**Supplementary Table 1**)  Click here for additional data file
Genes (101): TMEM132A, RAD23A, SPHK1, COL13A1, CD82, PELP1, FPGS, ZC3H7B, NR4A1, TACC2, YJU2, THEM6, PRRC2A, COTL1, ABCC3, LSS, FARP1, TFE3, SERINC2, HDGF, TCF3, LRFN3, SCN1B, DYRK1B, MPRIP, OPLAH, BAG3, GAS2L1, NHERF2, GRAMD1A, SGSH, KLF4, PROSER3, TNFAIP3, DNMBP, ETV5, FAM167A, SLC25A1, RPTOR, MTSS2, KIAA1671, PRDM1, TRIM56, ZMIZ2, TOR4A, CPTP, ARHGAP23, DHCR7, MARVELD1, CSF3, BCORL1, ADAMTS15, PANX2, AEBP1, RIN1, HMGA1, SREBF2, DPYSL4, VPS4A, KCNG1, CHST7, ZNF865, PHLDA1, RTL6, HTT, NACC1, UBE2M, PITPNM2, SOD3, STC2, TLNRD1, ATAD3A, ANGPTL4, NCOR2, AP2A1, C11orf68, ELK1, CEBPB, IL1B, PTPRS, POM121C, MICALL2, RELB, ZNF618, TTLL12, SAMD1, SLC38A5, XYLT1, CXCL5, LOXL1, CLDN1, INTS1, FAM234A, MAP2K2, NFKBIA, PLXNA4, FOSL1, NOTCH3, SHISA5, FGF5, CAPN15

Column: Table_1.DOCX-3-DE-mRNA_downregulated_in_SMC_incubated_with_EVOO-EVs_5
Caption: subjects included were non-obese [body mass index (BMI) < 25.0 kg/m2] (n = 16) (**Supplementary Table 1**)  Click here for additional data file
Genes (98): ZNF628, BAHCC1, MTCL2, RAMP1, IL32, RERE, DRAP1, KDM4B, LTBP2, FRMD4A, CXCL6, WDR81, KIF1C, SPON1, DNMT1, MAP2K3, AP3D1, ITGA10, NCS1, BCR, TTYH3, COL22A1, SLX4, ORAI1, ABCD1, NPAS2, FASN, LRIG1, ICAM1, TP53, ADAMTS18, TNFRSF11A, TFPI2, PRRC2B, PML, SIK3, PAQR4, TEDC1, MBOAT7, YTHDF1, SCRIB, CHTF18, FOSL2, ZSWIM4, IPO4, NACC2, THOP1, CSK, FAM171A1, PORCN, UBE2O, LOXL4, DHODH, SRM, BICRA, PER1, TMEM158, KLF6, CAPN5, MIDEAS, SLC39A3, RRBP1, MSTO1, CCIN, ZNF142, ARHGAP39, NKD2, HELZ2, ATG2A, NRXN2, CREB3L1, E2F1, ZCCHC14, LETM1, CENPB, FNDC10, HMOX1, TCF7L1, GATA3, TRIM62, NECTIN1, FGFRL1, GRINA, SERPINB2, AFAP1, SAMD10, STK10, CLDN11, MUC13, SLC25A10, SH2B3, MIDN, MFSD12, RNF126, PHLDA2, PKN1, PREX1, ANKRD1

Column: Table_1.DOCX-3-DE-mRNA_downregulated_in_SMC_incubated_with_EVOO-EVs_6
Caption: subjects included were non-obese [body mass index (BMI) < 25.0 kg/m2] (n = 16) (**Supplementary Table 1**)  Click here for additional data file
Genes (99): TRAF3, PF4V1, DTX2, CCK, PLA2G4C, NECTIN2, LTBP4, SH2D5, ITPR3, AGO2, TMEM171, ZNF213, LPCAT1, PRKACA, CIC, SMAP2, MT1E, MVB12B, RNF187, ECE1, BAHD1, SART1, FBLN7, DOCK5, NDRG4, PRMT2IP, NOC2L, MIER2, RANGAP1, IL33, ZBTB45, CLDN14, PHRF1, TCOF1, UHRF1, FOXC2, CREB3L2, TNIP1, ZYX, DHX34, TBC1D10B, PRRT3, LRP1, ADISSP, WFS1, NAV1, IER3, REXO1, CYGB, ABHD2, POU2F2, KIF26B, FIZ1, PNPLA2, ANKRD52, MFSD2A, FSCN1, SLC43A2, ARHGDIA, FADS2, TUBB3, RREB1, EP300, CDC42EP2, GYS1, OSBP2, IQSEC1, COL5A1, CEP170B, NPDC1, KLHL21, ZDHHC8, TGFA, KDR, SPRED3, STXBP1, HPCAL1, MCAM, ADAMTS7, TICAM1, TRIM8, SORBS3, SETD1B, HERC2, PAQR7, ZNF629, SLC25A23, ATP13A1, NUAK2, CCDC106, SRXN1, LIF, GNA11, MAP3K10, APBA2, SEC16A, PRXL2B, CSRNP1, SIPA1L3

Column: Table_1.DOCX-6-Target_gene
Caption: subjects included were non-obese [body mass index (BMI) < 25.0 kg/m2] (n = 16) (**Supplementary Table 1**)  Click here for additional data file
Genes (27): AP2A1, ADAMTS14, HSPA1B, OMA1, ARHGDIA, SLC38A2, IGF1R, E2F1, DOCK5, DNMT1, NOTCH2, NOTCH1, SLC38A5, LMNB2, ACP2, TMEM59, LDLR, OGT, FADS2, FGF7, SOD3, SLC16A3, UHRF1, CXCL8, SRM, PRRC2A, PTGS2
